Gene lists read by software from the paper's tables and supplementary files (Rummagene). Names were converted to human gene symbols, whatever the organism studied; row order is not kept.

Genes (11): ATM, PALB2, RAD51C, BRIP1, TP53, MUTYH, BRCA2, BARD1, NBN, CHEK2, BRCA1
Column: 13053_2017_Article_79.nxml--Variable
Caption: in the paper, and have listed “pathogenic”, “likely pathogenic,” changes in Tables 3 and **4**  Causative variants identified in patients with BCRAD51CATMBRCA2TP53MUTYHBARD1BRCA1NBNPALB2

Genes (9): PALB2, BRCA1, TP53, ATM, BRCA2, BARD1, RAD51C, NBN, MUTYH
Column: 13053_2017_Article_79.nxml--Gene
Caption: in the paper, and have listed “pathogenic”, “likely pathogenic,” changes in Tables 3 and **4**  Causative variants identified in patients with BCRAD51CATMBRCA2TP53MUTYHBARD1BRCA1NBNPALB2

Paper: PMC5663067
